Gene lists read by software from the paper's tables and supplementary files (Rummagene). Names were converted to human gene symbols, whatever the organism studied; row order is not kept.

Genes (39): AARS1, ADSL, ABCA2, ADK, AARS2, ACADS, ABCA7, AGO2, ABCC8, ACSL4, ACAT1, AGA, ABCA12, ACTN2, ACBD5, ABCD1, ACOX1, AASS, AFG3L2, ACP5, ACTC1, ABCC9, ABCC6, AFF2, ACTB, ACVR1, ABHD12, ACTA1, AHI1, AGRN, AFF3, ACTG1, ACADM, ABCA4, ADAR, ABCB6, ADGRV1, ADGRG1, ABCC1
Column: Data_Sheet_1.PDF-3-AAAS

Genes (39): AKT1, APOB, ALOX12B, AKAP9, ANKH, ALS2, ANK1, ALG11, AIPL1, AK2, ARL13B, ANTXR1, ALOXE3, AP4M1, ANKRD11, ANK2, AP1S1, ALX3, ALDH5A1, AP5Z1, ALAD, AIP, AMACR, ARID1A, ALMS1, ALG9, APC, ANO10, ARID1B, ALX1, ALG3, ALG8, AP4E1, ALG6, ALDH18A1, AIFM1, ANOS1, APTX, APP
Column: Data_Sheet_1.PDF-3-AHSG

Genes (38): ARSL, ASNS, B9D2, ATXN2, ATP8A2, AUH, ARVCF, ATG7, ATP1A2, ATP6AP2, AUTS2, ATP8B1, ATP6V0A2, ATN1, ARSB, ATXN10, ASAH1, B4GALNT1, ATP2B2, ATPAF2, ATXN3, B9D1, ASL, ATCAY, ASCL1, ATP6V1B1, ATP13A2, ATP6V0A4, ATRX, B3GLCT, ASPM, ATP10A, ATM, ATP6V0A1, ATL1, ATP1A3, ATP7A, ASS1
Column: Data_Sheet_1.PDF-3-ARSA

Genes (39): BRIP1, BCKDHA, CACNA1A, BTK, CACNA2D1, BCOR, C4A, BBS12, CASK, BMP4, CA2, BDNF, BSND, CAT, CAMTA1, CASQ2, BBS5, BMP1, CACNA1C, BBS2, BCL11A, BBS9, BMP2, BCR, BTRC, CA8, BSCL2, CACNA1D, BICRA, BCKDHB, BRCA1, BBS1, BTD, BRCA2, BBS4, BEST1, C19orf12, BRAF, CACNA1G
Column: Data_Sheet_1.PDF-3-BAG3

Genes (39): CIB2, CHD7, CFAP418, CC2D2A, DNAAF19, CCDC40, CDT1, CCR1, CCDC39, CFTR, CD151, CHD8, CCDC50, CAV3, CHSY1, CHRNG, CHST14, CDH23, CEP290, CHD3, CDON, CCBE1, CERKL, CDC6, CDHR1, CEP57, CDK5RAP2, CDC42BPB, CD109, CHAT, CHRNA7, CCND1, CHN1, CEP41, CBL, CDH1, CHD2, CCDC88C, CEACAM16
Column: Data_Sheet_1.PDF-3-CATSPER2

Genes (39): COG4, COL4A3, COL4A6, CLN5, COL11A1, CLCNKA, COG5, COMT, CLCN7, COL6A2, COL9A3, COLEC11, COL3A1, CISD2, COG7, COL1A2, CNNM2, CNOT3, CLCNKB, CNTNAP2, COL6A3, COCH, CLCN2, CLRN1, COL4A4, COL9A1, COL25A1, COL9A2, CNGA1, COL11A2, COL2A1, COQ2, COL18A1, COG1, COL6A1, COL1A1, CNGB1, COL4A5, COL4A1
Column: Data_Sheet_1.PDF-3-CIITA

Genes (39): CRPPA, DHX16, DCC, CTH, CUL4B, COQ6, DDB2, DBT, CRYM, CP, CRIPTO, DDR2, DES, DHCR24, CXCR4, CYP7B1, CTSA, COX10, DBH, CSRP3, DCAF17, DHCR7, CRTAP, DEAF1, COQ8A, DHODH, CRYAB, DARS2, DGUOK, CPLANE1, CTSK, DCDC2, CREBBP, CRB1, CTC1, CTDP1, CPS1, CSF1R, DDX11
Column: Data_Sheet_1.PDF-3-COQ5

Genes (39): DNASE1L3, DNAAF4, DNMT1, DISP1, DPM1, DNAAF11, DSP, DNAAF3, DNAAF5, EBP, DMP1, DKC1, DUOXA2, DLD, EDN1, DNAAF1, EDNRA, DIAPH1, DNAI2, DUOX2, DNAL1, DYM, DNMT3A, DLL1, DMD, DOCK6, DLAT, DPAGT1, DIAPH3, DSG2, DNM1, DOCK7, DNAH5, DNAH9, DYRK1A, DNMT3B, DSPP, DNAAF2, DNAH11
Column: Data_Sheet_1.PDF-3-DIABLO

Genes (39): FAM20C, ELN, FANCB, ETHE1, ESRRB, ERCC3, EP300, EZH2, EYS, ENPP1, FAM161A, FANCC, FANCD2, ERCC1, FANCF, FANCI, EFTUD2, ESPN, EPM2A, ELAC2, ERCC4, EYA4, EXT1, EHMT1, ERBB2, EYA1, EXOSC3, FA2H, FANCG, ERBB3, ERCC8, ELOVL4, ERCC6, ERLIN2, ERAP1, ELP1, ERCC2, ERCC5, EPAS1
Column: Data_Sheet_1.PDF-4-EDNRB

Genes (39): FREM2, FOXI1, FMR1, FUS, FKBP6, FLNB, FKTN, FBN1, FANCM, FSHR, FKBP10, FHL1, FGF3, FH, FXN, FRMPD4, FSCN2, FOXRED1, FGFR3, FGFRL1, FIP1L1, FOXP2, FBXW7, FIG4, FKBP14, FKRP, FHL2, FOXH1, FUCA1, FTO, FGF9, FAS, FLNA, FRG1, FRAS1, FLCN, FGFR2, FLVCR1, FOXP1
Column: Data_Sheet_1.PDF-4-FANCL

Genes (39): GBA1, GABRA5, GALNT2, GATA4, GCK, GJA5, GLI3, GAS2L2, GJB1, GLRA1, GAA, GATA2, GABRG2, GJB3, GAD1, GALC, GFAP, GABRB3, GLB1, GLA, GLRX5, GALE, GLIS3, GALK1, GATA3, GCLC, GABRD, GLI2, GALNS, GCGR, GNAS, GATAD1, GLRB, GNAQ, GFER, GLE1, GLYCTK, GBE1, GJA8
Column: Data_Sheet_1.PDF-4-G6PC3

Genes (39): GPC4, HACE1, HGSNAT, HDAC8, GUSB, HAX1, GSN, HDAC4, HGF, GPC3, HARS2, HFE, GRIK2, HEXB, GSTM3, GNS, GSS, GUCY2D, GTF2IRD1, GRM7, GOSR2, GUCA1B, GPSM2, GNRHR, GRXCR1, GRIA3, GSDME, GRN, GTF2IRD2, GP1BA, GRIP1, HIBCH, HEPACAM, GRHL2, GRM1, GNRH1, HGD, GPI, GNPTAB
Column: Data_Sheet_1.PDF-4-GNE

Genes (34): HMGCL, IL10, IFT140, ITGA2, IL23R, IFRD1, INPP5E, INF2, HUWE1, IQCB1, INVS, IRF6, HTT, HOXA1, IMPG2, HYDIN, ILDR1, HNF1B, IDH3B, HOMER2, HSPG2, IFNG, INS, IFIH1, IQSEC2, HTRA1, IDUA, HSD17B4, IMPDH1, HLCS, IDS, HSPD1, HS6ST1, IFNGR1
Column: Data_Sheet_1.PDF-4-HK1

Genes (39): KCNH2, KCNJ11, KCNJ3, KITLG, KCNQ4, KCNJ5, KANSL1, KIF5A, KCNQ1, JMJD1C, KCNQ2, KCNAB2, KCND3, KCNE1, ITM2B, JPH2, KIF7, KISS1R, KCNC3, KCNMA1, KCNJ13, KMT2C, JAG1, ITPR1, KIF1B, KMT2D, KIF1A, KDM5C, KIT, KARS1, ITGB3, KIF21A, KCNA5, KDM6A, JUP, KCNN3, KCNE5, IYD, KCNA1
Column: Data_Sheet_1.PDF-4-ITGA2B

Genes (39): LIG3, KRT5, LRP5, MCM3AP, LETM1, LMX1B, LDB3, LTBP1, LARGE1, L2HGDH, MAN1B1, LRP4, LAMA4, MAN2B1, MASP1, LMNA, MARVELD2, LMBRD1, LAMA1, MBD5, MAF, LCA5, MANBA, LORICRIN, LHX4, LOXHD1, LYST, MAK, LAMB1, LMNB2, LARS2, LHX3, MADD, LRPPRC, LMNB1, KYNU, MAP2K1, LITAF, LRP2
Column: Data_Sheet_1.PDF-4-KRAS

Genes (39): MPDZ, MYH7, MRE11, MTTP, MGP, MME, MLXIPL, MEFV, MTHFR, MSH4, MYH14, MIA3, MED13L, MKS1, MSRB3, MPV17, MYH3, MYH6, MFSD2A, MMACHC, MYH9, MECP2, MEN1, MED25, MRPS22, MINPP1, MLC1, MID1, MYL2, MYH11, MTPAP, MERTK, MTFMT, MPZ, MSX1, MET, MTRR, MTHFD1, MYBPC3
Column: Data_Sheet_1.PDF-4-MCOLN1

Genes (39): NECTIN1, NF2, NAGA, NDUFA9, NDUFAF4, NF1, NHLRC1, MYO6, NEB, NDUFA11, NDUFS1, NDE1, MYPN, NDRG1, NEFL, NDUFS7, COXFA4, NDUFV1, NDUFA6, NDUFV2, NAGLU, NDST1, NEK1, NDUFS6, NEXN, NDUFS8, MYO5A, NDUFS2, NDUFAF6, NDUFAF2, MYO3A, NAGS, NARS2, NEDD4L, MYO7A, NCF1, NAA10, NDUFS4, NDUFAF1
Column: Data_Sheet_1.PDF-5-MYO15A

Genes (38): NLRP12, NTRK2, NR4A2, NOTCH3, NR2E3, NUP155, NSDHL, OPA3, OTC, OAT, NME8, OTOA, NR5A1, NIPAL4, ORC4, PAFAH1B1, OFD1, OTX2, NPHP3, OTOF, NOP10, NOP56, NSD1, NOTCH2, NPHP1, NPHP4, NPM1, NPC1, ORC6, NSUN2, NOS1AP, OXR1, NUP62, NODAL, NIPBL, OCA2, NUBPL, NLRP3
Column: Data_Sheet_1.PDF-5-NIPA1

Genes (39): PEX14, PHYH, PIK3CD, PAX7, PEX1, PDHA1, PANK2, PHOX2A, PEPD, PEX6, PHF6, PEX5, PIGA, PIGL, PDE4D, PEX3, PDSS1, PEX2, PHGDH, PIEZO2, PDE6A, PAX3, PEX16, PCNT, PIGO, PEX19, PEX10, PDHB, PDZD7, PAX2, PDE6G, PIK3CA, PIGN, PDGFRA, PHEX, PCDH15, PDGFB, PDHX, PDE6B
Column: Data_Sheet_1.PDF-5-PALB2

Genes (39): PLXND1, PNPLA6, PROKR2, PRKDC, PROM1, PQBP1, PMP22, PRKAR1A, PNPLA1, PPP2R2B, POGZ, POMGNT1, PIK3R5, POLD1, PLEC, PRICKLE1, PRKCG, PLP1, PLCB4, PML, PRF1, POMT2, PLAGL1, PLA2G6, PRCD, POLR3A, PPT1, POLR3B, PROP1, POLR1D, PLEKHG4, PMM2, PRPF3, PRODH, PNPLA2, POR, POMT1, POLG, POU3F4
Column: Data_Sheet_1.PDF-5-PIK3R1

Genes (39): PTEN, REV3L, RBM8A, RFX5, RGR, RFC2, RAD51, RAB18, RFXAP, RAD51C, RECQL4, RET, RAD50, RAC1, PTH1R, RDX, PSAT1, RIC1, PRPF8, PTPN22, PRPH2, RAB3GAP1, PSEN2, RAF1, RIPK4, RAB3GAP2, RBM10, RBM20, RALGAPA1, PRRT2, PTCH1, RDH5, RAD21, PTPRQ, RAI1, PTS, PSEN1, RFT1, RDH12
Column: Data_Sheet_1.PDF-5-PRPF31

Genes (39): SACS, RPL11, SCN1A, RP9, SCN2A, ROGDI, RRM2B, RPGRIP1L, RORA, RP1, RYR2, SARDH, SALL4, RP1L1, SCN9A, ROBO1, SCN5A, RPGR, ROM1, SCN3B, SCN4A, SCN4B, RPS26, SALL1, ROR2, RSPH4A, RNF168, SCN1B, SBDS, RPL10, SBF2, RNASET2, SCN8A, RPGRIP1, ROBO3, SATB2, SCN2B, SCN10A, RYR1
Column: Data_Sheet_1.PDF-5-RNASEH2B

Genes (39): SDHD, SERPINB6, SGCD, SEMA4A, SIX6, SLC12A3, SH2B1, SETD2, SIGMAR1, SLC17A8, SGSH, SEMA3E, SLC19A3, SH3TC2, SETX, SIX5, SLC19A2, SETBP1, SIL1, SEMA3A, SIX1, SDHA, SLC1A2, SLC11A1, SLC1A3, SEC23B, SF3B4, SDHAF1, SIX3, SLC12A6, SHH, SHOC2, SDHB, SHANK3, SLC17A5, SIM1, SLC16A2, SDHAF2, SLC25A12
Column: Data_Sheet_1.PDF-5-SDCCAG8

Genes (39): SLC6A8, SLC4A11, SLC26A5, SMC3, SP7, SLC4A1, SPTA1, SNAP29, SLC26A9, SOS1, SLX4, SNAI2, SNX10, SPATA7, SMARCA4, SPG21, SLC6A5, SLC39A4, SLC6A19, SOX9, SPG11, SNTA1, SLC35C1, SLC5A5, SLC9A6, SLC29A3, SPG7, SLC35A1, SORL1, SLC52A3, SMARCB1, SMC1A, SMARCA2, SMPD1, SOX6, SPRED1, SMS, SLC5A7, SNRNP200
Column: Data_Sheet_1.PDF-5-SLC26A2

Genes (19): SREBF1, SULT2B1, STRC, SRPX2, STX1A, SPTLC2, SUMF1, STAT5B, SRCAP, SUFU, SQSTM1, STIL, SPTBN2, SUOX, STXBP2, STAT3, SUPT16H, SUCLA2, SYNE1
Column: Data_Sheet_1.PDF-6-SPTB

Genes (19): TAT, TAFAZZIN, TBCE, TBX15, TCIRG1, TBX22, SYT14, TBX4, TBX1, TCAP, TCOF1, TBL1XR1, TBK1, TCF4, TCN2, TBCD, TBP, SYT2, TBX5
Column: Data_Sheet_1.PDF-6-SYNGAP1

Genes (19): TLR4, TGM1, TGIF1, TCTN2, TMEM127, TGM6, TDO2, TENM4, TMEM216, THPO, TGFB1, TMEM237, TERT, TMC1, TMEM126A, TMCO1, TH, TMEM43, TG
Column: Data_Sheet_1.PDF-6-TCTN1

Genes (19): TPM1, TMPRSS3, TPO, TNC, TNFRSF1A, TNNT2, TPP1, TOR1A, TMIE, TPK1, TP63, TOPORS, TPM3, TOMM40, TNFSF11, TPM2, TNFRSF11A, TNNI3, TNFRSF11B
Column: Data_Sheet_1.PDF-6-TMEM67

Genes (19): TTC8, TRPS1, TRDN, IFT54, TRPV3, TRRAP, TREX1, TRPV4, TRPM4, TSC2, TTPA, TTN, TTBK2, TTC19, TUBB3, TRIOBP, TSPAN12, TRIO, TSHZ1
Column: Data_Sheet_1.PDF-6-TPRN

Genes (19): UBAC2, USP7, USH2A, UROC1, UBE3C, UBR1, TYR, UNC13D, TYMS, VCP, VDR, VCL, TXNRD2, USP9X, TYMP, UFD1, UNC80, UBA1, USH1C
Column: Data_Sheet_1.PDF-6-TULP1

Genes (19): WASHC5, VPS13B, VRK1, XPC, XPNPEP3, WDR4, WNT4, WDR81, WHRN, WFS1, WWOX, VSX1, WDR11, WASHC4, WDPCP, WT1, WNT10B, WDR19, WRAP53
Column: Data_Sheet_1.PDF-6-VLDLR

Genes (13): ZFP57, ZEB2, ZNF526, ZMPSTE24, YY1, ZIC2, ZFYVE26, XYLT2, ZNF592, YAP1, YWHAE, YARS1, ZNF469
Column: Data_Sheet_1.PDF-6-XRCC1

Paper: PMC11480015
